Source: Rummagene, which extracts columns of genes from supplementary tables. Genes are given as human symbols even where the study used another organism, and not in the table's order.

Genes (15): EDNRB, RPL18, VDAC1, NAMPT, TMEM80, GPM6B, RPS15, ACTN4, RPL21, TRIB2, KIT, PRAME, CNN2, CMIP, TTC3
Column: bjd0164-0797.nxml--Gene_name
Caption: 168 genes that remained 100% sensitive and 88% specific upon testing (Tables 3 and **4**)  List of the 17-gene melanoma classifierACTN4BC020163CMIPCNN2EDNRBGPM6BKITMGC40222NAMPTPRAMERPL18RPL21RPS15TMEM80TRIB2TTC3VDAC1

Paper: PMC3118279
